Paper: PMC4267779
Gene lists read by software from the paper's tables and supplementary files (Rummagene). Names were converted to human gene symbols, whatever the organism studied; row order is not kept.

Column: pone.0115074.s003.xlsx-tissue_specific_interactions-A1BG
Caption: Kim et al. [11], we identified 6,792 tissue specific interactions and 22,069 housekeeping interactions (**S3 Table**)  Housekeeping and tissue specific interactions. (XLSX)  Click here for additional data file
Genes (2239): XRCC4, AP2A1, ZSWIM8, MACROH2A1, MRPL53, DAG1, DDX19A, YLPM1, IKBIP, EIF4G2, PSMB2, PPWD1, PPM1G, TNFRSF12A, KRT10, CCT2, MST1R, CREB3, PCNX3, CYP2C9, PIK3CA, SCRIB, DDX46, EFNA1, MUS81, PTTG1, MACO1, RPL23, EMD, MAP2K2, SF3A1, PSMD1, GJB1, TUBA8, RANBP1, DCAF1, CPSF3, DCUN1D1, MRPL18, ARHGEF12, PCNX4, POLR3H, CHTOP, GJB2, PCSK2, CHRD, MRPS9, GNB2, OCLN, COX5A, MAK16, MLH1, MAP2K7, HTRA2, CCNC, POLR2F, AUTS2, RANBP6, TEX10, MOAP1, WIPF1, FYN, DLGAP2, HLA-E, HIVEP3, TCFL5, HSPD1, MRM3, HNRNPF, CYCS, DMD, ARHGEF18, PPP1R10, EXOSC9, UBE2B, ATG5, ANXA10, CDC25A, UQCRFS1, GMPPB, CSNK2B, IPO7, SCYL2, PPP2R2C, SLC26A3, NIBAN2, TXNL1, TANC1, SEC24A, NDUFA7, MRPL10, POLR3K, GOSR1, PSMC2, ARAP1, C2CD5, STAM2, SDAD1, SRSF2, HSPB1, STRN3, SESTD1, SNRPD1, ATP6V1C1, MRPL9, SH3GLB1, F11, HOOK2, DDX23, TCF7L2, SHC1, APP, LENG8, ARHGEF5, MRPS2, RHOJ, RPL37, SUPT5H, CASP4, AKTIP, EXT1, NF2, CASP8AP2, GSN, SNAPC4, RALA, RPL7A, TUBA3C, CCT5, DDOST, BABAM1, ANKZF1, GORASP2, WWC1, CPSF6, APLP2, SSB, NASP, TGM2, KCNH2, CAB39, ILF3, DDX39B, THOC6, HUWE1, CEBPA, PFKFB2, SLX4IP, FTSJ1, DDR1, SMURF2, HIPK2, F2R, GNAI1, E2F3, NDUFB1, RBM15B, PMPCB, SART1, SNRNP35, RAB24, NUCLEOLIN, RAPGEF3, FEM1A, TCF4, TSC22D3, CDC123, VIM, STRN4, EIF4E, YWHAG, PCP4, TMED9, MEAF6, CDH6, SF3B5, PEPD, CAMK1, EPS15, TYROBP, GNA12, RAD54L2, RRP8, SPTLC2, TK1, NBR1, TBCD, SRRM1, PRSS33, MBD6, SETX, EXOSC2, UBASH3B, NDUFV3, TRAF6, ELL2, ARMC8, CUBN, APEX2, DEK, SP2, CPSF2, OTUD5, SERPINH1, CDK4, RNF216, ATP6V1B2, SYK, TCEA1, SCAMP3, FHL2, CHGB, RIPK1, NFE2L2, AP3B1, DHX38, FAM107B, HLA-C, TMEM63A, INTS8, RECQL5, LMO4, MADCAM1, APBB1, RPA2, PYGO2, CLN8, CCND2, CAMK2A, ECPAS, IGF1R, EIF4H, NUAK1, HLA-A, SFN, GRIN1, PRPF19, CALR, WBP1L, GRK5, MRPS30, ZBTB33, APPL1, TEFM, FANCF, LAMP1, TANK, AIFM1, XPNPEP1, RAET1E, GART, CPLX1, HOXA1, PPM1D, FLNA, RBMX, RYBP, VARS2, BAG6, PCF11, ATIC, SRSF11, MYBL2, NDUFS3, U2AF1, MRPS28, SLC9A1, DNAJB11, POLD3, DRG2, DLG4, AP1B1, MAP3K13, SIN3A, RALGPS2, IDE, MFAP4, TNIK, CDT1, RPL34, SMARCB1, MRPS33, ETS2, ERLIN2, NR3C1, API5, RCBTB2, MRPS18C, WASF2, LDLRAP1, SRC, PDGFRA, CSTF3, RNF8, SRRM2, ARHGEF4, POU2F1, NDUFAF4, DDX3X, HNRNPA2B1, APOA1, SUMO1, TMEM63B, RAMP3, VSIG4, BCL2L11, DACT1, SRSF9, RPL7, DKC1, SAFB, XPO1, CAPN1, ZP2, ERBB4, DPP8, SRSF1, GABARAP, SCN5A, RMND5B, TFAP4, ZW10, UBL4A, ZNF408, XPC, ARF1, GNA14, FAF1, MAPK1, HAX1, ACADVL, RPS24, CHD1L, SMN2, APOE, DDX17, PSMD2, KRT33B, ANP32A, GFM1, AXIN1, GALT, RIPK2, USO1, PSAP, PRPF4, TIMP1, DDX5, CDK18, DIRAS2, CRTC2, KCNQ2, ZPR1, PEG10, HSPA8, NUAK2, STK26, DDX1, LSM1, SNCG, RPA3, MRPL54, RAE1, STX1A, SAP30, MDC1, UBE2D1, RPL31, DHX16, BRCA2, RCC2, TTLL3, ARHGEF17, DST, SMAD4, NMI, HDAC2, PHLDA3, ATP6V1H, CIAO1, PSMD13, TBP, H3-4, NOTCH3, UNC119, SULT1A1, MRPL3, FCHO1, CPS1, LAMTOR2, DNMT3B, EIF2AK3, TRIM38, SPCS2, HEATR1, UBC, STK24, TNFRSF13C, POLA2, NLRP1, RAD9A, ATP5F1D, CWC22, ANXA11, EIF4G1, SMG1, ERH, SYNCRIP, FYTTD1, PPIL4, PARP1, DDI2, MRPL17, TLN1, UQCRC2, HMGB2, LSM2, BMI1, PSMC1, PRPF8, UCHL5, SNAPC2, PASK, DSP, SQSTM1, SCFD1, RASSF1, PMM2, WDR11, DTNA, HSP90AA1, RAF1, PSMB6, MAPK13, RELA, PHYHIP, PRPF40A, PI4K2A, PAXBP1, RPS13, CD8A, DAP3, GTF2A2, ZBED1, HIVEP1, KCNAB1, EPB41L2, CALHM1, MRFAP1, RPL4, PDS5B, ATOSA, RUSC1, REPIN1, ARHGEF11, EIF4A1, KRT16, ENTPD5, IRF2BPL, SYF2, RPL39, ANTXR1, MCC, EIF3J, BPGM, COXFA4, H1-2, TBL2, GANAB, GIMAP4, SPRR2B, DNMT1, MYOG, HSPA5, PSMA1, PPIG, SGCD, ACTA1, GET4, SUMO3, CALD1, NOC3L, KRT28, ITGB2, PSMD6, PXN, TGFB2, RSL1D1, RBM23, ING5, AP1S1, APLP1, MRGBP, RANBP3, HNRNPU, LRIF1, KLC1, TRAPPC2, CCDC158, TAF1, SOCS1, TUBB4B, PSMC6, MKNK1, RPS23, CHUK, MRPS11, NDRG1, WTAP, ITGA1, RPL15, VPS29, SNRPA1, STUB1, C5AR1, SMARCA2, CDK12, IKBKB, TMEM59, GK, PCNA, FANCA, RBM41, ZRANB2, NUDT21, COASY, GAMT, SCAF8, RALY, BRCC3, GLI2, MRPS5, CFTR, HDAC5, POLR1C, HOMER3, IRS1, SMARCC1, PCLAF, DCPS, ABCE1, LUC7L2, LSAMP, THOC5, CHD3, RANGAP1, AKAP12, STAT3, USF2, PDCD6, NRDC, CASP2, H2AC11, SLC25A3, PIN1, SAMSN1, TRRAP, CPSF7, IPO4, CRX, F11R, TIAL1, MAPK1IP1L, KCNK3, TINF2, APC, TDRD7, RAB5A, HAT1, POLH, RPL37A, PYCR3, HSP90B1, WWOX, TEK, ZNF496, MT-CO2, SCAMP2, TARBP2, CYP4F2, SLC4A7, MCU, PON2, RAD51, HBA1, ARHGEF19, DCP1B, ATM, EP400, HNRNPD, PDLIM3, SEC61A2, AXL, TEAD3, KAT6A, CALU, RPS6KA1, SERPINB9, USB1, CSN3, PRKAR2A, KAT5, RNF214, FLNC, PUF60, RBFOX2, TULP3, RPL23A, FN1, SEH1L, PFDN1, HINT1, FOXO1, SNRPB, RARA, UBXN4, ACOT7, PEBP4, KRT31, NCAPD3, ANXA2, RRBP1, HEXB, THOC2, XPO6, DAZ4, SETD7, RPLP1, CREG1, TMED10, MAPK14, ZYG11B, RNF213, MRPL2, SOX5, NR5A2, LRRK2, EXT2, BUD23, RPL35A, CC2D1A, CCT3, DNAJC2, SFXN1, FRMD8, CDK11B, FOXK2, ARHGEF10L, H1-5, DHRSX, RPL28, HNRNPC, CDC23, MRPL35, RPL19, MLC1, LGALS1, NDUFA1, RPS6KA3, IMMT, CHMP2A, PSMD9, SMC2, GTF2A1, SACS, USP15, POLG2, TUBB1, RBM28, PCBD1, NSA2, KCTD2, SMNDC1, EPAS1, UROS, GNAI3, KGD4, RPP30, CTNNBL1, RPL36, H2BC21, CYTH2, SUDS3, RHOXF2, RHOT2, BTRC, IGFALS, PIK3C3, PARP3, KRT5, PSEN2, MAPT, NCBP1, NR6A1, GTF2B, MRPL28, BRIX1, PRKN, RASA1, EXPH5, ERC1, EP300, NOC4L, TAF13, PHF8, RNF5, KDM1B, SEC22B, RPL30, RNF40, GLDC, TCTA, ZNF24, MRFAP1L1, NUP98, REL, CDC40, KDM1A, MYOT, ELOB, RO60, H1-10, EXOC4, TOP2A, PSG9, F2, TRIP11, STX2, XRCC6, CLTC, PIK3CB, ACACA, SKIL, NEB, MYH14, TP63, FCGR2A, SNRPF, RACK1, PARVG, NUP62, SNRPC, TFIP11, ARAF, CSNK1E, ALK, ARID1A, MRPL19, DRG1, IDH1, SPNS1, MAK, ANKRD52, MRPL4, GLE1, CAMKK1, ERC2, NDUFB7, EIF3B, MAPRE2, PTGES2, GTF2I, H2AC20, STAT5B, PMS1, PRKRA, CHD4, TP53, SESN1, THRA, SUZ12, KRT222, VIP, FLI1, SEC16A, NLGN3, TCERG1, U2SURP, CSNK1A1, DPY30, CDK5R1, PICALM, RPL27, UBE2A, CCNA2, ENSA, PARVB, ARRB1, BLM, CFL1, KRT27, CD247, SLC25A11, RAB10, RORC, TUBA4A, CUL2, COTL1, ACTG2, TPM3, MAGOH, RPS11, SCARB1, CCNB2, EIF2AK2, KHDRBS1, UBE2G2, ASCC2, F12, CISH, NOL8, OXSR1, ATXN7, MRPL21, JPH4, UBA5, PEX5, METTL3, HNF1B, CSNK2A1, MYCBP, TRMT6, DACT2, FRMD5, APEH, HSPB3, MRPS18B, NAT10, BCAS2, MPP3, KPNA1, RHAG, RBM17, UBQLN1, KRT85, CYLD, NDUFB3, HDAC9, OCRL, CAST, SRSF7, GSTM3, SMN1, TNFRSF11A, RANBP2, TUFM, ANXA7, UBE2E1, MIX23, MRPS25, FCGR3A, SLC27A2, CDC7, GLI1, PCTP, RAD21, COPS6, CEP170B, HSPA9, IARS1, PTPRJ, SNCA, MIOS, KRT15, RPS12, SIKE1, FRMPD4, SPEN, IGBP1, MRPS14, KRT24, NDUFB10, CAV3, PRDX4, SLC4A8, LSM4, ACE, EIF3G, UCHL1, MRPL48, PRSS23, POLR2L, CES3, GABRR1, ACTB, EZR, LSM3, RAMP1, EIF2S1, MTMR2, RPL22, LAMA4, H2AX, SPR, GNAL, FTSJ3, KCTD7, E2F1, SLF1, DYNC1H1, PPIL3, GTF2H1, JUND, KCTD3, SFXN3, HMGA2, ITGB1, VPS72, HBA2, PPP2R2D, EXOSC8, TRPM4, EIF3A, DHX35, DACT3, RPAP1, SIK3, TAF3, BMP1, DHPS, F10, SLC25A6, TLR9, SVIL, CCDC15, ZFP64, TARDBP, HNRNPH1, EGFR, CSK, MRPL42, KRT32, TRPC1, CDK9, PDZD2, RNF34, HMG20B, MRPL50, SHMT2, TNFRSF1B, MSN, RAC1, RPS18, DNM1, CDK8, CCNF, RPAP2, URM1, PPARG, TAF10, PAN2, A2M, PRIM1, AP2S1, ATP6V1A, ZFP36L1, CBX3, H2AC18, RAD17, FAU, SH3KBP1, STAT1, CHTF8, UBE2H, RPL32, CASP3, CDK11A, RNF41, TNFRSF1A, SNIP1, VHL, RPAP3, RBM8A, ARHGEF28, RPS7, EIF3C, TCF7L1, TRMT1, CBX8, SH3BP2, SPC25, PLAUR, GPATCH1, CUL1, PTPN6, BOP1, TAGLN, SF3B1, TP53RK, MMS19, HDAC1, MYOM2, TRIP6, DCP2, NBEA, NAPB, AGFG1, PSMC3, ZAP70, POLR3F, MAML1, CMC4, C1orf174, LMNA, PSMB4, CCDC106, APC2, LAIR1, RALGDS, PLXNB3, NEMF, AFG3L2, ATG7, DHX8, PHKG2, MRPL44, PEF1, PPIB, RAD51B, SAP18, CASP6, FIGNL1, RPS21, PABPC1, PTGES3, SIRT6, SH3GLB2, EVC2, TSC22D4, GATAD1, ZNF768, PTPN11, CLIP1, ADAR, PRMT1, TAB2, ITSN2, SPOUT1, CTTN, SNRPB2, SNRPD2, CEP55, RALGPS1, NEDD4L, PDHB, EPHB1, PRPF31, FNTA, ATXN1, RPS15A, HSPE1, FUBP1, SEC13, MYC, PDE6D, H2BC14, DAB2IP, PARVA, CACTIN, PPP1CA, CRP, PES1, YWHAZ, MRPL11, ZNF417, DMXL1, CEACAM5, RYR2, RAN, SH3BGRL3, GIMAP2, IMPDH2, UBE2C, POLR2G, EEF1D, HDAC3, PDLIM5, NACA2, ITPR2, SESN2, GTF2E1, CLEC18C, CALM1, RBM25, KIFBP, ABCF1, HTT, POLR2E, RAC3, LAMTOR1, ARL4D, HIBCH, VASN, KRT17, WDR26, RBBP4, PSAT1, TAF1C, POLR3C, FCAR, FZD4, SEC23A, RAD23A, AP1M1, NPM1, MRPS7, RPL8, PTPRN, CRADD, PSMD12, WT1, WDR83, RORB, DLAT, SEC22A, PTPN12, ESR1, SPTAN1, DHX9, RGS7, SKAP2, PTN, SP1, PFKM, PSMD10, SRSF10, ZNRF4, ATP11B, ABRAXAS1, TECPR1, AKT1S1, BRMS1L, CYSTM1, STXBP5L, USP39, AATF, U2AF1L4, P4HB, STK17B, LMNB1, RPL12, CHEK2, MYB, ESS2, HDAC7, RPA1, ARHGEF15, COL4A2, HELLS, RGS9, RHBDL2, ATP5F1A, RPS29, HIPK1, IGSF8, MAPK6, IMPDH1, HDAC6, EXOC8, MT-CO1, WASHC3, PDLIM2, EPB41, MAD2L1BP, KRT3, UBE3A, CBX4, CIART, HILPDA, CRNKL1, EIF4A2, TEC, H1-3, KDELR1, PELP1, CRKL, CCN1, RCBTB1, TRPC4, PRDX2, ADRM1, NDUFB6, RREB1, CAMK1D, GPS2, RALB, SFXN4, BAIAP2, CARM1, PML, CYP2C8, DNA2, RFXANK, KDM6A, IGF2BP3, H2AC1, IL15RA, RHO, ORC6, ATP13A2, CENPL, HLA-DMA, TTN, UNG, KRAS, LIMK2, TUBA1A, RPL35, EIF6, PPIL1, CENPA, LACTB2, RPSA, GEMIN4, RAP1GDS1, PSMD3, KDELR2, GARIN6, CBR1, OGT, BUD31, CAD, EIF5B, RAB43, YOD1, SRSF4, ATR, KLF1, ANXA13, SF3B4, BRD1, NOTCH2, PARD3, KRT12, WDR48, LAMA1, PRTFDC1, TNPO1, BBS1, PCBP3, DAGLB, COX15, TAT, FBL, CNOT8, SNX1, UBA52, TAF12, MYOM1, HMMR, STK11, SMAD1, ZBTB25, PLD1, PCP2, NDUFA6, CDK19, MIDEAS, RAMP2, POLR2I, IKBKE, TCHP, ANTXR2, IL1RAP, HBG2, ANP32B, LAMP2, ESR2, ERG28, EEF2, IL2RG, DPYD, ATP6V1F, NFKB2, RPL11, UBE2Z, NACA, FCGR2B, NDUFS6, RPL6, RPS3, SRSF5, PIH1D1, RAP2B, HLA-DOA, POLE3, NMD3, CCDC87, EXOC1, BCL10, PRPS1, MRPL55, CDK2, TUB, ATP5F1B, ZNF263, ANK1, POT1, PARN, MEMO1, NEDD8, TRMT61A, UPF1, SLC2A4, TWF2, RAB22A, RIOK2, GNA13, FKBP5, AIMP1, QSOX1, BUB3, AR, EGLN1, DIP2C, HOMER2, PIGN, CALCOCO2, SCARB2, CHMP3, MED21, TH, DAB2, DNM2, RBM22, SNX9, IQGAP1, CLUH, KRT19, VCP, FNBP1, ARPC2, PPARD, AP2A2, DHX15, IMP3, ST14, CEACAM3, VASP, EEA1, AOC3, ZWINT, GRB2, STX16, MAP3K11, SPAG4, IFNGR2, EXOSC3, PASD1, TRPV4, DIXDC1, ARF6, EXOSC5, KRT18, PAXIP1, HNRNPA0, MTPN, ATP5PD, IDH3A, PPP2R5D, PPIP5K1, PHPT1, MRPL15, NTM, COL6A3, BUD13, RPP38, PDZD11, SERPINI1, HNRNPM, CREBBP, GAPDH, CWC27, S100A8, SNRPG, RASSF5, CD44, CCNB1, ZC3H13, ECT2, F13A1, RHOC, KLK3, MAPK9, INTS1, POLE, DHX30, ZCRB1, TCF12, CCND3, CENPN, PYY, SHCBP1, PSMA3, PIAS2, BIN3, TOP1, CACNA1A, OAS2, CPSF4, SNRNP48, PCSK5, MED27, MRPS23, PPIL2, ABCB8, UBE2F, PSMB10, SENP3, GTF2H2, HLA-DRB5, FBXW11, PLCG1, DDX56, ERGIC3, PRIM2, MRPS27, PRPF18, DDX18, EYA1, ATXN3, RPL9, SNAPC5, RGS8, TRIM69, PCDH1, IL1RAPL1, PYGM, SMARCAD1, SKIC2, EFTUD2, IGF2BP1, TAF1A, DDX21, MAP2, UIMC1, PICK1, RPL18, GP1BA, VEGFC, NADSYN1, SF3A3, ATP6V0D1, PIK3CD, BRD4, NDUFS4, UBA1, COPS4, SLC4A1AP, ZFP91, CYP2C18, HGS, LAMA2, AURKB, NOLC1, PRKCZ, C1QBP, DRAP1, RASSF7, TRMT10C, MRPS18A, KCNK1, CTR9, SF3B2, FUS, HSD17B4, IQCB1, USP11, ATP6V1B1, PLCG2, CENPK, RPL26, CUL5, SKI, TECR, RBM14, CBLC, APCS, SNW1, RPL17, EXOSC1, CDC37, DLG3, PTPRO, PDS5A, MRPL47, CCNDBP1, L3MBTL1, POLD4, CAPN7, SPC24, CHI3L1, CRYGC, CRMP1, LYAR, PLAT, RAC2, MRPL34, CHMP6, PDLIM7, PSD3, RPS14, HDGF, PRKCD, FBXO25, PTPRT, OGFR, SETD1A, INSR, HNRNPA3, SMU1, TOPBP1, PIGT, PCSK7, SARDH, PIK3CG, CTSD, PRUNE1, ERCC3, HNRNPK, HELB, RABL6, MYH10, SIRT7, EXOC6, SFXN2, UPF2, ACY1, PHLDA1, PPIE, CNKSR1, NXF1, CLP1, BRF1, SRSF8, ETF1, MYOZ1, LYN, MRPL23, MYH9, NDUFB9, RPL24, H3-3A, RCC1, ADH1B, MYO9B, SMARCC2, GEMIN5, ARHGEF2, ERCC5, SLU7, EIF4EBP1, RABEP1, JMJD7-PLA2G4B, GFER, ODF2L, RPL10, XRN1, ANPEP, XPA, ING2, NUMBL, NXT1, ACTL6A, RAPGEF2, LGALS7, MRPL41, COPB2, RAD23B, XK, DOK1, PDLIM1, SH3BP4, RAD51AP1, GNAS, SF3B6, MED8, F8, RNPS1, ACVR1B, AKAP5, CCDC14, AP1S2, RPS27, NOG, RAD51C, GFPT1, MORF4L1, FMR1, EXOC3, MRPL16, SP3, KIF23, RAP2A, PLOD3, RPS5, CSE1L, PARP6, RRP1, ARHGDIG, MRPL24, DHCR7, FOXO4, CCT6A, F13B, PRKCI, PCBP1, RAD51AP2, SLC41A3, RPS3A, STX8, ARHGEF1, CDH5, NUDCD1, ILK, BLOC1S5, KLF11, ERBB2, FPR2, DDB1, KPNA2, UBA3, CTNNB1, NCOA2, CHCHD4, PPIAL4D, ZNF226, KCNQ3, RBM19, RACGAP1, MRPL49, VPS51, ROBO2, GCH1, EXOC5, PCBP2, TGFBR1, SLC25A4, RPS2, NDUFA3, ACTG1, ACVR1, PNO1, NUP153, SNU13, CCND1, RBM39, BAG4, TKT, S100A9, FRK, CUL3, CDK1, CRY2, MED7, NDUFS7, EEF1A1, RPP40, HCLS1, RPS17, IPO5, RPL3, ARHGEF25, PSMA5, CUL4B, SUPT16H, WDR4, TRAP1, CSNK2A2, TRIP13, COL4A3, TERF1, RPL21, USHBP1, BST2, EIF4A3, SRSF6, RPS15, HMOX1, DDX10, MTA2, PTPN2, ZHX1, VARS1, RPL10A, MAPK3, NCOR2, DDX4, MRPL36, CPE, EPHB2, KCTD6, POLR2H, NOP56, BARD1, FOXN2, MRPL40, POLA1, TRA2B, SRP14, IGSF1, BLOC1S2, RELB, CRK, RPLP0, RHOT1, PRPF6, ILF2, HNRNPH3, BICD2, GEMIN7, SERTAD2, SNX2, TSC1, EXOSC6, NELFA, SEC24C, ZNF593, PFKL, RIPK3, FIP1L1, PIM1, UROD, PRKCA, KAT2B, ROBO4, NR4A1, DHX29, RAD54B, BIRC6, USH1C, ALDH6A1, PTCD3, XRCC5, BACE2, SNAPC3, RNGTT, EPS15L1, SLC25A18, RPS27A, LMNB2, WBP11, CTNND1, TSC2, SAP130, FGG, RHOG, RAP2C, CALM2, PRKCH, RUVBL1, PDRG1, GEMIN2, NR2F1, DSTN, ANP32E, ACOT9, PSMF1, MRPL13, GTF2F2, EDC4, LUC7L3, SARNP, CBX5, UHRF2, PFAS, MYBBP1A, DDB2, ANXA1, TIMM22, P4HA1, RPS6KA2, RPS16, CAPN2, TLE1, RPS9, PIK3R1, RASSF2, PTPRU, FAM124A, RPS4X, KIF26B, SIRT1, TCF7, ALYREF, UBE2E2, MCRS1, MUC4, RAB27A, MAP3K5, TRPM6, CHFR, SNRPD3, NDUFS2, PPIA, RFC2, SRP19, PTPN14, HTR2A, SREBF1, CCT4, UQCRB, PDCD6IP, FAM114A1, KDM3A, MRPL39, CXCL12, RPS25, SSRP1, VKORC1, MAP3K2, PRKD3, PTTG1IP, TLE2, SPTBN1, CHAF1A, ISG15, TSG101, PCBD2, CDK7, MAP3K3, SKP1, DAB1, PIAS3, SKIC3, MT-CO3, RING1, ANAPC7, COL3A1, CEACAM1, PTPN5, MBP, NDUFA9, SEC31A, CORO1B, TRAF1, HIP1R, ADRB2, TSBP1, UBE2I, RAPGEF4, HSPA4, HMGCR, SOS1, TCF3, PRPF3, RAD51D, KIT, NOL10, SMAD3, ZEB2, TFF2, TLR6, FCHO2, DBN1, THOC7, COPS8, PKP4, NR4A2, UBE4B, CACNB4, RPL14, USF1, PTPN1, TNFRSF14, KRT23, PBX1, TDP2, RPL18A, XPO7, AARS1, NDUFA5, FHL1, LSM5, CASP9, TADA3, GIP, SPRY1, PSMC5, HOOK1, TMPO, ACTN1, EBNA1BP2, RPL5, HOMEZ, HACE1, MTBP, GTF2F1, MTRES1, FRG1, DROSHA, PRPS2, BMS1, RHOU, PKMYT1, RPS8, MAPKBP1, GFAP, CAPNS1, NCOR1, NCK1, CYP2E1, MED16, GTF2H4, POLR2A, ATL1, NELFB, PARP4, FOXO3, CITED1, IKZF1, UNK, RASGRP3, CDC5L, TERF2IP, BAZ1A, SLC25A10, ASH2L, KRT33A, RABGGTB, CABIN1, MRPS12, ATP5PB, UPF3A, PSME1, PFKFB4, TOM1L2, ATP11A, RNF2, ARHGDIB, FILIP1, PIAS4, MRPL14, SMAD2, SEC23IP, CPN2, DHX36, GIGYF2, RAB5C, NEDD9, CREB1, MYO7A, SGCA, NOD1, L3HYPDH, SNRPE, STAG2, HTRA1, ZNF451, SNRNP27, HDAC11, LY96, KDM4C, ARHGEF39, ACIN1, TPT1, RAPGEF1, NDUFS1, MRPS22, FAM216A, TCEAL1, RADIL, EZH2, DPP9, SPP1, KIF1B, ICAM1, NDUFC2, CENPB, ARAP3, DAD1, SNRNP200, MPG, CSTF2T, PPA1, SF1, PPID, CCS, SPTBN2, SET, ATP5F1C, TIA1, SF3B3, XRN2, PTPN4, CASK, PI4KB, RUVBL2, TAF1D, SNRNP70, CTSB, STXBP3, RPL29, FERMT2, TCL1A, ANKS1B, EXOC7, ARCN1, RBPJ, HEXD, CYP11A1, ITGAV, PPIH, NDUFB8, SUMO2, HSPA1A, PCYOX1, CDC42, KRT20, DSCAM, PEX7, CDK6, PRP4K, SPRY2, ACTR3B, TRIR, HSPB2, EWSR1, SPAG8, MOV10, CWC15, PLRG1, DISC1, CXXC1, POLR3D, PSMD7, RFX5, SPAG16, GATA5, HNRNPH2, MSX1, TNFRSF10B, OTUD4, PDPN, ISL1, FCGRT, CASP7, SMARCA5, CAMK2D, GBF1, KRT9, DDX6, ENTPD1, ARC, REST, NDUFA12, AAR2, HTATSF1, RB1, FLNB, CDKN2B, KIF1C, FOS, TXNL4A, SALL2, HDAC4, CYTH1, HMG20A, CCDC110, WHR1, PDE2A, FURIN, H2BC3, ELF4, ATOH1, ATN1, POLR2D, HLA-G, NOS2, DDX41, GTF2IRD1, TUBA1B, MRPS16, MDN1, GNL3, UPK2, YWHAE, PIAS1, NAP1L1, MYBL1, FMC1-LUC7L2, GTF3C3, RIOK3, RAD9B, POLL, RIC8A, NDUFB11, FTH1, ELP2, PCDHA2, CYP2S1, HNRNPR, FRS2, ELP1, PKN1, HSP90AB1, NCBP2, TAL1, PPFIBP2, HABP4, MBD2, CLU, PKM, CD2BP2, CHD5, HESX1, CUL4A, SMURF1, CD2AP, DFFA, MEGF10, RRN3, RBM15, XPO5, ACTR2, PRKAB1, USP13, PPP1CC, PSMB8, BRCA1, SLC6A4, UBE2D2, DAZ3, RABGGTA, SMYD3, PATJ, TTYH3, ZNF16, SYMPK, ACTN4, PAK1, PDLIM4, DNAJC8, EIF2B5, RPL13A, CCL5, NARS1, PI4KA, NOC2L, RPS4Y1, RUNX3, GSK3B, MFAP1, PHYH, POLR2K, DAAM1, JUN, MVP, RNF32, PCCB, AP3S1, PSEN1, RIF1, HK1, VCL, MRPL52, RFC4, SEC23B, PRRC2C, ATP13A1, RABGEF1, NDUFV1, SPHK1, ARHGEF3, ULK1, ELOC, RALYL, R3HDM1, RPL13, UBD, CLSPN, MAP2K1, SND1, ARHGDIA, IKBKG, ANKRD53, NFKBIZ, PSME3, ZNF143, KRT6A, GINS3, ORC3, SPG7, RBBP6, ATP6V1E1, EIF3I, SMARCA4, SF3A2, RAD54L, RPL27A, PLA2R1, H2BC26, RPN2, RNF20, SUPT3H, LEP, EHMT2, WDR5, HNRNPA1, SYT1, LTBP3, GATA4, NAE1, MCCC1, ARL4A, RBM34, TNFRSF18, RBBP7, ITSN1, EIF4G3, DNER, CNIH4, COX6C, NDUFV2, PTPRS, THEM6, KCNF1, RPS6, NDUFS8, RIC8B, POLN, SSH3, MRPL1, PCCA, BMPR1A, GABRR3, FRMD4A, ZNF420, CHD7, STAMBP, QSER1, VIRMA, EIF3K, ARPC4, KLKB1, HLA-DOB, CBS, FPGT-TNNI3K, APBB2

Column: pone.0115074.s004.xlsx-housekeeping_proteins-DPM1
Caption: proteins. As a result, we found 627 tissue specific proteins and 1,093 housekeeping proteins (**S4 Table**)  Housekeeping and tissue specific proteins inferred from two protein expression datasets. (XLSX)  Click here for additional data file
Genes (1088): PSMD9, SHMT1, NIPSNAP3A, MAPRE1, COPE, AP2M1, CHMP4A, EHD1, DPP3, SART3, ACAT2, USP14, NDUFA10, PRMT5, SKP1, FN3KRP, SUMO2, ASL, PCNA, DCTN3, SRI, NAMPT, CYFIP1, C3, ITIH2, NRAS, PSMC4, LAMP2, COQ9, ARHGDIA, BLMH, MAP4, NCLN, RAC1, GMFB, CCT2, CUL1, ADSS2, ECHS1, OSGEP, TAGLN2, FARSB, SRSF3, PSMD10, HSPA2, COPA, GPX4, NCKAP1, PAFAH1B3, KRT1, SAR1A, SERPINB9, UCHL5, PHGDH, HSP90B1, TRAPPC3, F13A1, CSNK2A1, MYL6, RAB5A, PRKCSH, HSPD1, DNAJA2, ECHDC1, ARL6IP1, MYH9, CCDC93, SAR1B, UCHL3, RRBP1, BAX, RAD23B, CNN3, CALR, UBE2V2, NDUFS1, HK1, SFN, HDLBP, TWF1, PSMD2, SCRN2, LSS, ETF1, AIP, RPS3, PRDX6, SF3B2, TUBA4A, HSP90AA1, PSME2, PPP1R12A, CNPY2, SFPQ, GNAS, GSR, SUCLG1, CCT3, ESYT2, GCLC, PFN1, DDX1, MTDH, FUS, TPD52L2, ANXA7, C1QBP, PSMA6, RPS16, NME1, ACTN4, SYPL1, RPN2, ALDH1A1, PRKAR2B, S100A8, ETHE1, FNTA, CACYBP, VPS13C, SERPINH1, HMGCL, TWF2, UBA6, BLVRB, VARS1, EIF2S1, PRKAB1, CAPN1, ACTR2, SUCLG2, ENOPH1, SRP14, LDHB, RACK1, PMVK, NUCB1, P4HB, ARPC2, NARS1, ARPC1B, HNRNPA3, COPS5, ARHGAP1, PDIA3, PCMT1, DNAJC8, ARL6IP5, MAP2K1, REEP5, CALD1, HBA2, LCP1, RUFY1, DRG2, CARS1, MYDGF, CAPZA2, MIF, S100A4, COMMD7, CCT4, PPT1, PPM1F, MPST, CSTB, SORD, PITPNA, ETFA, HSPB1, ALYREF, IDH3B, SLC3A2, S100A11, EIF4A1, PPP2R2A, NIPSNAP2, FERMT2, FABP5, HLA-C, GLIPR2, EHD4, RRAS, CLTC, MAPK1, HNRNPF, LDHA, UBE2I, TPM2, WARS1, PDLIM5, VPS35, CAP1, ACTR1B, NPC2, HADHB, GLTP, TXNDC12, YWHAH, IMPA1, DDX46, TATDN1, BPNT1, NHLRC2, CA2, PKM, ANXA1, SKIC3, HIP1, EEF1G, SRSF7, PLG, TARDBP, SPTAN1, GSN, SCARB2, LARS1, RAB11B, PTPN23, QNG1, GATD1, PSMD14, H1-0, IPO9, CS, EPS15L1, SDHB, HNRNPH1, SIGMAR1, TNPO1, PDCD6, GNA13, ILF3, RAP2B, PSMD5, GMPPA, PRDX4, NMT1, TKFC, PGAM1, ANP32E, KRT5, PPA1, CALU, CYB5A, TMT1A, RO60, PSMA7, KHSRP, CAB39, AFG3L2, IMPDH2, KIF5B, PSMC6, RAB4A, SF3B1, LRRC59, LMAN2, S100A9, EIF3L, NAGA, API5, AHNAK, OXSR1, VDAC2, ATP5PB, RPS7, PPP1CC, ILF2, CTSB, KRT2, FAHD1, PPCS, RDX, GLOD4, SNRPD3, VPS29, PARK7, TSN, CTSD, PSMD12, TMED9, TPP2, COPS3, PDHA1, ATP5F1A, BKGD, CPNE1, AK2, RMDN1, PITPNB, HEXB, SNRPA, DPYSL2, PPIB, EIF3E, CYC1, APMAP, PTRH2, TLN1, RALB, PFKM, RAB22A, GAA, DDOST, SERPINA1, GLG1, MMUT, HIBADH, TPM3, NPM1, CAPZA1, NAP1L4, ALDOC, RTN4, YWHAG, TSFM, TPM1, PSMD13, ATP5MF, HNRNPM, HIBCH, PPP1R7, AHCY, CORO1C, ARF4, COPG1, GALE, ANXA5, DNM2, PHB1, TTC38, PITRM1, FUBP1, AK3, DCTN1, MYG1, CUL5, GBE1, SEC31A, FIS1, TBCA, PSMB4, HSDL2, PDHB, AARS1, ZYX, COPS7A, CYB5R1, GLO1, DUT, RAB35, DHRS4, PURA, SERBP1, RHOC, UFL1, S100A6, CAPZB, PFDN2, ACADVL, GPX1, ERP29, CRYZ, DCPH1, HADH, HMOX2, DNAJC11, PPIH, NIF3L1, COPB2, SLC25A3, PGP, CCT7, USP7, UFD1, VCL, ARL8B, OGDH, MAP2K2, NPEPPS, FDPS, PSMA5, CYCS, TXNDC5, CCT6A, VPS18, ATP6V1H, YWHAQ, HMGB1, STOM, PRDX3, TUBB4B, RNH1, HBD, COPS2, PRPF19, RAB13, EFHD2, GNPDA2, PMPCB, AP1G1, FLOT2, UBE2N, SDHA, IDE, IFIT5, ACSL1, USO1, COTL1, CKAP4, CPPED1, DNPEP, HEBP2, EIF4H, DNM1L, PSMC2, EIF3C, TOLLIP, OLA1, TF, GPD1L, DYNC1I2, CFL1, LAMP1, HEXA, NUCLEOLIN, ACOT9, CORO1B, ESD, ARL3, TRIM25, AIDA, CCS, MYOF, TMEM33, DTYMK, ISOC2, CTBP1, KRAS, YWHAE, NUDT21, UQCRC2, SAE1, XPNPEP1, NDUFS8, SNX12, ABHD11, LYPLA2, GALK1, HMGB2, AP3B1, PGRMC1, ELOB, PEF1, EIF2S3, WDR1, PCBP1, SOD1, EIF3I, GSTZ1, ANXA4, SCFD1, FKBP4, ARRB1, ERO1A, CPNE3, FGB, KCTD12, HPRT1, ARPC3, ACADM, VCP, DLST, PSMD7, TXN, LMNA, TMED10, NCSTN, HNRNPU, AASDHPPT, TMED7, MLEC, TBCB, PGM2, PARP1, IQGAP2, PITHD1, LANCL1, MAP1S, EIF5A, NAP1L1, SLC25A11, SCO1, DDRGK1, HINT2, ACTR1A, APOB, PPP1CA, CMPK1, MYH11, TPT1, MPDU1, PYGB, HNRNPA1, PRKAG1, TBCD, FASN, NIT2, ATP5F1B, HNRNPH3, COPS4, FDXR, PTGES3, PDCD10, ADD3, ACP1, GSTP1, CLTB, HSD17B12, ATP1A1, HSD17B11, APOO, RPS10, ROCK1, DHRS7, LAMTOR1, IGLL5, UGP2, LHPP, PSMD1, EZR, GNB1, BCAT2, EFTUD2, SLC25A5, GPS1, COX4I1, CD59, MAT2A, HGS, NDUFS3, ETFB, TMEM109, CRYL1, CLIC4, VIM, PDCD6IP, ALB, NAPA, NAE1, ATP5PO, RAC2, WASHC5, HLA-A, STX7, TMPO, SPRYD4, BCL2L13, NAA50, HBB, SRRT, XRCC5, BTF3, NIT1, ACTN1, NSFL1C, HSPG2, APEX1, C8orf82, EIF4A2, UBE2L3, SUGT1, AP2A2, SAMHD1, TOM1, IPO5, DDB1, GNPDA1, LAP3, ACO1, RAB7A, ARPC4, FKBP3, SH3GLB1, CALM3, FAH, ANKFY1, PICALM, HNRNPC, CLTA, ESYT1, FLNB, PREP, TLN2, RALA, KHDRBS1, PFKL, BLVRA, STOML2, RTCA, VDAC1, EEF1B2, TXNRD1, DHX9, RHOA, GOT2, KPNB1, COPS6, GFUS, MAPK3, TUFM, UBE2K, ACAA2, PYGL, PRCP, PGLS, MATR3, YKT6, DCUN1D1, FGG, KRT10, XPO1, RBMX, DDX17, CSDE1, AP3M1, PDPR, CORO1A, FSCN1, MDH2, SSB, RSU1, GSTO1, PTBP1, CTSZ, GFPT1, FUCA1, APPL1, CLINT1, HNRNPA2B1, PCYOX1, NAA15, STAT5B, DCTN2, FKBP2, GMPPB, ATIC, SNX5, LASP1, CZIB, HDGF, ELAVL1, PSMC1, PNP, EPRS1, SULT1A2, VASP, VAPA, SNX2, ERGIC1, EIF6, HDHD2, TTC1, SRSF1, CHP1, NANS, GUK1, GDI2, NIPSNAP1, TST, EIF2AK2, RPSA, PTGES2, ADK, PA2G4, EMC1, GRHPR, ACADSB, SF3A3, GGCT, PSMB1, MTAP, TXNL1, UBA3, TPM4, NUMA1, TCP1, PRKACB, PSAP, HNRNPK, ALDH2, RAN, NAXD, TMED2, MAT2B, TPR, ALDOA, AKR1A1, NAXE, AKR1B1, ARF6, SGTA, USP9X, DARS1, SNX1, AP1M1, SNX3, PFDN4, YWHAZ, TOMM70, SCRN1, RAB5B, PRKAR2A, PRKACA, ANXA2, CDC37, EEF1E1, DYNC1H1, VPS26A, TTLL12, KYAT3, IDH2, DLD, XRCC6, PCBP2, FAHD2A, USP15, NUDT16, ISYNA1, UBXN1, GLUD1, HNRNPUL2, LMNB2, SSR1, XPO7, PSMB6, CDK5RAP3, PABPC1, NDUFB10, ME2, CHID1, SOD2, ERP44, EIF4A3, ARF5, ALAD, CAND1, ATP6V1C1, STX12, EHD2, SEC13, UACA, NSF, SYNCRIP, IVD, LGALS1, RARS1, DBNL, MEMO1, ACOT13, PPP5C, TNPO2, GANAB, PSMA2, ATP5F1C, DNAJA1, MDH1, LXN, SEC24C, C11orf68, ILK, HPCAL1, HSPA4, CANX, ITGB1, NAGK, FGA, CNDP2, PRDX5, STRAP, CSRP1, GET3, MTHFD1, SLC25A6, OSBP, AP2A1, PLXNB2, SET, RAB14, ARFIP1, RAB6A, TXNDC17, CYRIB, FH, CYB5R3, PSMC3, IARS1, IARS2, ECI1, QDPR, HNRNPAB, PACSIN2, RPS4X, SMS, ABHD14B, TPP1, ARPC1A, GNB2, GFM1, DDAH1, PAFAH1B2, RAB18, PSMB2, PSME1, ABHD10, ROCK2, PAFAH1B1, CSE1L, DCXR, COPS8, PRKDC, LIMS1, ATP6V1A, H1-10, SPTBN1, DCPS, IDH1, TRAP1, VKORC1L1, PAICS, NACA, DERA, DUSP3, HACL2, DSTN, ISOC1, ACTR3, CDC42, MACF1, GRPEL1, ARL1, RAD23A, NME3, SRSF2, RAC3, SNRPA1, ADPRS, ALDH1B1, CAT, PSMF1, FLII, LYPLAL1, DRG1, FHL1, PPA2, NUDCD2, LGALS3, GOT1, GSTK1, HSPA9, PPP6C, CAPN2, PSMD11, PRKAR1A, ASAH1, EIF2B1, RTN3, RAB1A, RAB10, HSPA8, EIF5, RPS13, PLPBP, ALDH3A2, DIABLO, MYO1C, PEPD, GPI, AIFM1, EEF2, ACSL4, PSMA4, CDK4, TRIM28, RAB2A, PRDX2, ARL8A, IQGAP1, PRDX1, UFC1, ACSS2, UPF1, SBDS, PDXK, PDCD4, SRPRB, GALM, VPS25, TMX1, PPP1CB, ADSL, COMMD9, EIF3H, ACSL3, HSPH1, PTPA, COMT, HNRNPL, MSN, HADHA, ADD1, DNPH1, RUVBL2, LPP, AHSA1, EIF3B, HNRNPD, EIF3A, GAPDH, CAST, GLRX3, LYPLA1, CFL2, RUVBL1, EIF4G1, H4C16, CARHSP1, OTUB1, SEC23A, ALDH6A1, ACO2, ANP32A, SKIC8, VAT1, SLC44A2, RDH11, NME2, NAPG, SERPINB6, NUDT5, ADH5, DHX15, BUB3, SUCLA2, NUDC, COMMD3, PRPSAP2, SND1, ARHGDIB, PSMA3, RHOG, PSMC5, SERPINB1, ENO1, FTH1, COPZ1, SPCS2, STAT3, TALDO1, PMM2, CAPG, ATP6V1E1, KTN1, TKT, NNT, AP1B1, GMPR2, ACAT1, UBE2V1, GRB2, YARS1, ERAP1, EIF3G, UTRN, RDH14, IST1, CDK5, ANXA11, ATP6V1B2, PPP4C, RPS6KA3, PGRMC2, LONP1, APEH, AKR7A2, ABCF1, RHEB, PYGM, SRM, FLNC, DECR1, EIF4E, BZW1, RAB8B, NONO, CYB5B, PCYT2, COPB1, HARS1, APRT, RPL14, EEA1, CBR3, LRPPRC, SF3B3, KRT9, PSMB3, PLS1, PEBP1, SNX6, GNAQ, UQCRC1, HSD17B4, PPIA, PPIL1, ARPC5, IPO7, IAH1, OXCT1, EIF3M, YWHAB, ATP5PD, OPA1, OSTF1, PFKP, NT5C, PSMD3, PSMD8, RTRAF, GMPS, AP3D1, HEBP1, HSPA5, SCP2, GPD2, UGGT1, ALDH9A1, AGO1, PRPS1, EIF4B, SACM1L, FTL, RPN1, PDIA6, CAPNS1, CCT5, ANXA6, PPM1A, RAB21, STIP1, CBR1, ANP32B, EEF1D, HP1BP3, PRMT1, LTA4H, PDIA4, TOR1AIP1, TFG, CCT8, AIMP2, ECH1, PDLIM1, LRRC47, GSS, HAGH, GSTM2, EIF3F, FERMT3, PFAS, RNPEP, GNAI3, PGD, RAB8A, IDH3A, PPP2R1A, NUCB2, RANBP1, RAB1B, GNA11, UBE2M, VPS4B, HSP90AB1, PSMD6, ATL3, VAPB, GATD3

Column: pone.0115074.s004.xlsx-tissue_specific_proteins-CSN1S1
Genes (495): IL36A, UNC93A, NPVF, CHRDL2, ZBTB34, UPK3A, IHH, MBOAT1, OAZ2, GSDMC, MFSD2B, MILR1, PSG11, MLLT11, SMR3B, KL, DEFB113, ZNF219, XKR3, SLC17A3, APPBP2, TMEM200C, CCND1, IFNK, TENT5A, DMP1, ATPSCKMT, USP50, PLA2G4E, PLCZ1, MACIR, C1orf167, ZBTB8B, IL21R, G6PC1, SPIN4, INCA1, NR1D1, FHIP1A, SANBR, CRYGB, B4GALT2, RIMS4, CD300E, CCL21, CSN3, SCNN1A, GFRA3, MAMLD1, CST8, EXO1, ZBTB46, A4GALT, ULBP3, BIVM, CD69, SLC7A9, CCDC38, LRRC46, CA10, CETP, SERPINE3, IQCF3, SAMTOR, FBXW10B, CRYBA2, SNCAIP, BOC, FZD3, METRN, LRRC36, TGM7, TIFAB, CHRNA9, CHAD, CD160, ANAPC15, SPRING1, GCNT2, MYOG, PTPRH, TMEM200A, CRYGC, LIPK, P2RY13, CLEC12A, COX10, PLEKHA8, SLC22A16, CYP2F1, AMD1, IL37, TP53, LHX9, GRXCR2, EHF, SCGB3A1, HYKK, FST, TICAM2, KLHL33, PLA2G4B, MYBL2, SNAI1, CCND2, SALL3, RAD51AP1, OXER1, ADGRA1, ADAMTS7, SLC30A2, ADGRE3, MATN3, HES6, WDR31, AQP9, ADAMTS8, DEDD2, MSMB, RPP21, CIMAP1C, SLC22A4, ZNF521, B3GALT4, PAPPA2, DPPA4, SNAI3, MSANTD1, CABP7, DOK4, RNF6, DNAJC5G, FUT2, RGS5, SLC16A4, WDR38, PATE4, PDP2, DEGS2, ERVFRD-1, GTF3A, FOXD1, CD1C, CMTM8, PRADC1, TIFA, HSFX1, FRMD7, CNFN, SLC5A8, ESR2, CHFR, IGF1, NBL1, TPCN2, MYBPH, XYLT2, SCNN1G, TMCO2, SCNN1B, MOK, OR2T11, EAF2, SPATA6, USP2, PRR4, NR4A2, ST8SIA5, SH3YL1, TMEM31, SLC16A6, SECTM1, PTH2, MUC21, TBX5, H1-8, CHST6, PRSS54, L3MBTL4, DPPA2, BMP1, IGSF6, CDK5RAP1, LHFPL3, MAP3K14, F2RL3, MC2R, TMPRSS11E, C12orf76, KRTAP3-2, EDDM3A, GRP, C11orf16, EMC9, CYSRT1, TMEM234, ANKDD1A, ZDHHC21, HAVCR1, BBS10, TMEM182, SLC18A1, VPS37D, IL5, VSTM2B, PRSS22, DUSP10, TDRD10, SGCA, NICOL1, SLC22A7, FBXL6, KLHDC8A, TEX55, ZNF169, CXCL5, GPR161, CD1B, MAS1, SLC35H1, KRTAP4-4, TNFRSF14, ADGRD1, ENTPD8, CISH, CHAC1, CALY, KRTAP20-2, PAQR8, TBCCD1, TNFAIP6, CYP26A1, PIM1, ESYT3, PHLDA1, PLAU, GPR25, ZKSCAN3, NLRP3, USP45, ABCG5, CLEC2B, HECTD2, KRTAP26-1, GOT1L1, COLEC10, TSHZ1, CCDC190, PADI6, B4GALNT1, ZBTB5, GTF2H5, NR2E1, TCP10L, DCAF15, SYCN, SPRY2, PPP1R42, SETDB2, SHISA9, ADGRL4, IL34, LRRTM3, MIA, CNMD, SOCS2, ACVR1B, MFSD11, SLITRK3, OSCAR, TMEM100, CCDC3, GARIN5B, OR10A7, WIF1, ZNF551, PRDM5, B4GALNT3, CPLX4, SMOX, SOHLH2, SSMEM1, TBC1D16, CLCF1, RS1, STAP1, MAML3, ZBED5, SLCO6A1, CAPZA3, ZNHIT3, USP49, SLC9A3, PKMYT1, CCDC83, SLC22A13, KLK2, ZNF280A, TRMT9B, NPHP1, KDM7A, KCNK13, KLHL30, SLC5A5, SMTNL1, SH2D5, CSN2, CHRNB4, DMRTB1, HLX, ARMCX6, DEFB1, HAND1, SMCO1, ATOH8, RPS6KL1, ZDHHC1, OR6C4, CRYGA, LY6G5B, AEBP2, STC2, PATE1, PRAMEF22, OXTR, GCNT3, BMP7, NMNAT2, KCNJ13, NPY, GRPEL2, KISS1, RHBDD3, CRYBA1, SEMA3E, ZNF707, SGMS1, BMPER, ZNF786, KIF12, CRISP1, LSMEM1, LY6G6F, KLK13, NUPR1, RPH3AL, IMMP1L, CDKN1A, LAPTM5, ZNF649, UPK1A, CLDN18, KLHL12, SLAMF7, EME1, TMEM202, XAF1, TIGD7, KCP, SLC45A4, PDGFC, APOL5, FAM110D, CXCR1, CCRL2, LCN15, GLB1L2, HAMP, TNFRSF10A, PRTG, CCDC126, CST5, HTR2C, FCAR, ST3GAL3, KIZ, RSPO3, DCAF12, MSRB1, TTC31, MMP11, CLDN19, GZF1, ZNF513, TP53TG5, AKNAD1, C21orf58, SLC34A1, GK5, SBK1, TTLL9, UPK1B, CD80, VEGFC, PRDM8, ZMYND15, TNFRSF17, EDN3, SLC30A8, SLC30A10, F2R, PARP11, CD72, BMAL1, DCLRE1A, PTTG2, INS, ADAT2, IL33R, TM2D3, CRYBA4, PTPN20, LOXL3, BTG3, ZNF334, COX4I2, CEACAM4, FRAT1, COL10A1, ZNF77, HCST, DEPDC4, TEX28, EYA1, CPO, PLCXD1, KLRB1, PPP1R1C, CXCL3, C6orf58, C9orf85, SUSD5, CCDC70, NTN5, RGMB, PLEKHG7, TSSK4, PIRT, CASR, NUFIP1, ARHGAP36, ANKRD39, PMEL, KLHDC2, USP26, TNFRSF1A, MIOX, RTN4RL1, BMP3, TTLL5, LNP1, C1QTNF1, MMP20, ACKR5, EVX2, FCRL1, FSD2, NCOA4, HIC2, GJA5, TMEM242, CENATAC, LCN9, ADAMTS13, KLHL1, LACRT, CCR3, TNFRSF18, JAML, CX3CL1, C9orf43, PCDHA12, SPINK8, AXDND1, TPO, AICDA, FAM90A1, MYRIP, GJD2, SSTR5, AFF1, XAGE2, SLC22A12, PTCRA, FNIP1, MLXIPL, PRR27, CD207, ARHGAP40, KRTAP7-1, PARP15, MAGEE1, HAS3, SRRM4, C7orf57
